Paper: PMC5498501
Source: Rummagene, which extracts columns of genes from supplementary tables. Genes are given as human symbols even where the study used another organism, and not in the table's order.

Column: 41598_2017_5002_MOESM2_ESM.xls-Identification_MS_data-Unnamed_3
Caption: Supplementary Tables of MS data
Genes (484): DSTN SRSF3 MYL6 RBP1 COL10A1 SHMT1 FLOT2 GNAI2 PRDX6 FAP ITIH2 LDHB FN1 XPO1 RPL18 RAC1 DYNC1H1 PKLR PSMC1 CBR1 SUB1 ARHGDIA PARP1 LTA4H ACTB EHD1 CLEC11A PGLYRP2 F5 ITGB3 APOA1 ACTG1 CCT3 RPL14 GALK1 DCN ITIH4 AFM C7 CFL1 COTL1 CPS1 CARD14 FAM3C RPS2 GALT RAB11A VCL MTAP CCT5 MASP1 PGK1 ASL IGF2 HBG2 MARCKSL1 CFH CLTC PLG CAPNS1 C3 HNRNPU DNAH3 RPS3 SLC38A2 TUBB1 VNN1 F2 GPC6 SDC1 TPI1 PLS3 SSRP1 FH TUBB4B PSMD2 TUBA1A ALDH8A1 KRT10 PDCD6 PSMA2 EIF4A1 EEF1G CNDP2 EXT1 RGN SERPINB1 LPL NOTUM ADAM10 RPS3A GC SERPINF1 BKGD FAM20C CD81 ALB FASN ILK CSNK2A1 HPD ACO1 RPL10 TLN1 GNB1 H2AC20 H2BC15 AIMP2 RPL27A ALDOB RPL8 PPIA HSP90AA1 PPP2CA PXDN ANXA1 HSPG2 CABLES2 ACE VASN IGF2R ST8SIA4 RAB14 AKR1A1 AHCY APOC3 NAT1 OIT3 PYGB HSPE1 PSMD13 SCYL2 RPL13A HSPA8 ACTR1A LAP3 PFN1 HGFAC MGAT2 SLC44A1 H2BC17 COL1A1 PCBP2 PFKL ALDH9A1 DMBT1 RPL7A WARS1 EZR RHOA RALY POSTN FAM120C UGDH HNRNPH1 PGAM1 PTPRF SHBG ITGB1 PARK7 CD9 PPIC SLC2A14 RPS5 COL5A1 HSP90B1 PZP ADK PEBP1 NAP1L1 HSPD1 MAPRE2 ACTC1 GSN CSE1L BSG ANXA2 ITIH1 RPS27A LAMB1 KPNB1 KRT8 TAGLN2 CAPZA2 GAPDH MAN2A1 H3C1 ALDH1A1 ACTN1 PRDX2 RAN WDR1 TGFBR3 PDIA6 AGL FLNB C4A RPL15 GPX3 EEF2 MPST ALDH16A1 PSMC3 PGLS RPL7 IDH1 PNP ROBO4 CAD SERPINH1 EPCAM COL6A1 CPN1 HMGCS1 DKK3 ADH5 AKR1D1 RAB10 FGA HABP2 PCBP1 COL6A3 H2AX COMP SERPIND1 HBE1 COL1A2 CCT8 UBA1 GPI STOM SH3GLB1 PPP1CB KRT9 NIBAN2 RPSA RPS26 TUBB4A ICOSLG KRAS NAPRT NEO1 CAB39 H3-3B COL3A1 HP RPL32 CCT4 ADAMTSL4 RAB7A ALDOC RPLP1 SLC3A2 FLNA ACTR3 EHD3 TF LTF ENO1 GPC1 NID1 NUCLEOLIN FAT1 XPNPEP1 ALDH1L1 CKB RPS10-NUDT3 CEMIP DARS1 TUBB CFD NBEA LUM OTUB1 EEF1AKMT1 HBA1 CHPF2 PCOLCE PDIA3 FMOD CP AFP SRSF7 EFEMP1 SERPINC1 ITIH3 FGB CCT2 APOE FTH1 PDE5A MST1 CTNNA1 PTGFRN EML2 STAT1 KRT2 ATP1A1 MAT2A H4C1 YWHAE CD200R1 HSPA5 MAT1A SPP2 RAC2 IL6ST PSMA7 NRP1 HSPA13 EXT2 PARVB THBS4 PKM PREP KNG1 FBLN1 CNTN1 SDCBP PSMD5 RPL3 VASP PDCD6IP CTSC VWA1 IQGAP1 F9 FERMT3 VTN JCHAIN OLA1 OLFML3 CAP1 CORO1B GSTM2 GALM SNAP23 CAPZA1 PCLO PPIE SLC39A14 LCAT PPIB TNXB ISYNA1 VIM TPT1 APOB TNC PYGL ASS1 HSP90AB1 LRP1 F13A1 RAP1B ITGA6 ENO3 FLOT1 SLC1A5 CCT7 MS4A7 PRKAR1A LIMS1 CLEC3B YWHAG YWHAZ ANXA11 SERPINA7 ADSL SERPINA10 PEPD GSTP1 YWHAQ LAMA5 DCXR ATP1B3 HBB RACGAP1 PLEK NPM1 TUBA4A FGG H3C15 RAB1B PTGR1 UGP2 CFI RPL4 RPL6 TINAGL1 RPL19 PAFAH1B2 RPL17 ALDOA HNRNPC AMY2B ERP44 RPS6 KIF23 MRC2 OGN F10 MAPK4 RBP4 BRWD3 TSPAN14 C6 PCDH12 HBD CTNNB1 LDHA IGFALS ATIC APOH HARS1 NBEAL2 TIE1 BLVRB PRG4 RPS8 FGL2 PTMS TFRC USP5 GAL ANXA5 A2M RPS4X HSPB1 PSMC6 CCT6A ADAMTS13 PHGDH ASPN B4GAT1 DDX3X MYH9 KRT1 AHSG COL18A1 DDX21 THBS1 SRI HAAO MSH3 PSMC2 EIF3F CORO1C FAT4 NOLC1 SNX5 SUPT16H C5 MSN RPL23 MACROH2A1 DPYSL2 CLIC1 LGALS3BP GPC3 PSMC5 VCP ACLY DNM1L ANXA4 TGFBI LYPLA1 AKR1B1 MTHFD1 PPP2R1A CAT SLC2A1 DPP3 C9 RSU1 GLOD4 PPA1 PGM1 SERPINF2 TSPAN4 QPCT NPEPPS AGRN NANS

Column: 41598_2017_5002_MOESM2_ESM.xls-Quantitative_MS_data-Unnamed_3
Caption: Supplementary Tables of MS data
Genes (409): PRG4 RPL10 PEPD EHD3 PLS3 SRSF3 F5 HSP90B1 AKR1A1 CAPZA2 HNRNPH1 FN1 AKR1D1 THBS1 SHMT1 HGFAC F9 YWHAG WDR1 TUBB1 OLFML3 EIF3F PDCD6IP SERPIND1 RPS3 HSP90AB1 PDE5A HSPA13 GSTP1 DMBT1 SERPINF1 TSPAN4 ICOSLG EIF4A1 POSTN ITGB3 PPIA CNDP2 C9 GSN RPL7 ANXA11 STAT1 FGG COL5A1 CABLES2 PLG DDX3X LAMB1 ADAMTS13 TPT1 PSMD5 TLN1 MAT2A RPS5 PTGFRN WARS1 GPI ACTR3 FAT1 ASPN FGB RBP4 DCN GSTM2 DPYSL2 FAM3C LCAT AKR1B1 MGAT2 RAC2 VIM CPN1 NANS GALT CCT2 HBG2 PYGL EZR C3 ENO3 NID1 MTHFD1 TF CLEC11A FGA MACROH2A1 RPS26 CSE1L F2 THBS4 RPS6 SNX5 RAB14 TFRC VTN SLC1A5 RAB11A APOA1 ALB XPNPEP1 HSPG2 PRDX2 ASL PEBP1 HSP90AA1 RPL14 PTPRF LUM NAT1 RPL3 PCBP2 EXT1 GC RGN LTA4H PGLS CORO1B CD9 TIE1 RPL7A PSMA7 PPP2R1A PHGDH NPM1 F10 PDIA3 LPL F13A1 MYH9 PARP1 SLC3A2 TUBA1A NAP1L1 EEF2 CLEC3B BLVRB VASN RPS10-NUDT3 SDC1 RAP1B FAT4 RPL27A PFKL B4GAT1 ALDH16A1 TGFBI ADK CSNK2A1 OGN ITIH4 PFN1 GLOD4 ENO1 COL18A1 AIMP2 HSPA5 USP5 TNC KIF23 A2M MYL6 RPS27A CFL1 FGL2 CHPF2 KPNB1 TPI1 HBB CAP1 ACTR1A DYNC1H1 ALDH1L1 AHCY NUCLEOLIN ITIH1 GPC6 VNN1 H2BC17 RPS2 ALDH8A1 PPA1 AGL HSPB1 RPL32 HABP2 SHBG GAPDH PCBP1 PPP2CA TUBA4A HBA1 PGLYRP2 COL6A1 PAFAH1B2 PARVB GNB1 CLIC1 C5 ADH5 CPS1 MARCKSL1 PSMD2 CLTC PKM RAN PNP LRP1 KNG1 COL10A1 PDCD6 TUBB4A SUB1 XPO1 ST8SIA4 APOE CAD RPL18 RPSA PGM1 SRSF7 CAPNS1 CKB APOH OTUB1 IQGAP1 CEMIP MST1 CNTN1 FAM20C H2BC15 ACTC1 YWHAZ HNRNPU EPCAM TINAGL1 SERPINC1 YWHAQ STOM QPCT GPC1 FERMT3 PZP CORO1C MSN MPST ACTN1 IDH1 ALDOC RSU1 LGALS3BP PPP1CB ASS1 LDHA PPIB RAB7A TAGLN2 FLOT1 LAMA5 UBA1 CBR1 BKGD ATP1A1 PGAM1 PREP TNXB PCOLCE CAB39 NRP1 COL1A2 SERPINB1 PYGB MRC2 ITGA6 CAT FTH1 VWA1 H4C1 KRT10 NOLC1 C6 SDCBP SERPINA7 RALY IGF2R KRT2 GPX3 CTNNA1 RPL17 LIMS1 NAPRT AMY2B DCXR ATIC ANXA1 SLC2A1 GALK1 CFI FMOD VCL VASP MTAP APOB SERPINA10 IL6ST RPS4X KRT8 ADAMTSL4 BSG FAP EML2 KRAS H2AX FLOT2 ANXA2 SERPINH1 NPEPPS RAB1B RAC1 COL1A1 RPLP1 RPL13A RPL15 DNM1L RHOA KRT1 RACGAP1 MASP1 CCT7 FBLN1 LDHB EXT2 H3-3B AHSG PLEK RPL4 DNAH3 APOC3 PXDN ANXA5 RPL8 CCT8 SLC44A1 RPS8 FLNA PTGR1 FLNB TUBB RPS3A HSPA8 ALDOA H2AC20 CTSC SPP2 ALDOB NEO1 ILK HSPE1 HMGCS1 AFM CD81 TSPAN14 GNAI2 GALM MAPRE2 DKK3 FH HP RPL6 CP C7 LYPLA1 ALDH9A1 PGK1 COL6A3 IGF2 KRT9 COTL1 MAN2A1 YWHAE ACLY HSPD1 VCP PSMC6 SERPINF2 EHD1 DPP3 JCHAIN MAT1A UGP2 AFP ADSL LTF COMP COL3A1 GAL IGFALS HPD ITIH3 PDIA6 UGDH CCT5 ACO1 PCDH12 C4A ACE PSMC2 ITIH2 ARHGDIA
